Paper: PMC8604887
Source: Rummagene, which extracts columns of genes from supplementary tables. Genes are given as human symbols even where the study used another organism, and not in the table's order.

Column: 10875_2021_Article_1110.nxml--Phenotype_MIM_number_s
Caption: growth retardation, neurological dysfunction [26–28] and hypogammaglobulinemia (FHL5 [29], Griscelli syndrome type 2 [20, **3**)  FHL and HLH syndromes: genes, functions, and cytometric abnormalities267700PRF1UNC13DSTX11STXBP2607624LYSTAP3B1BLOC1S6616483; 614800
Genes (7): LYST, UNC13D, PRF1, STXBP2, BLOC1S6, AP3B1, STX11
